Gene lists read by software from the paper's tables and supplementary files (Rummagene). Names were converted to human gene symbols, whatever the organism studied; row order is not kept.

Genes (109): NSUN2 EIF3D SERBP1 U2AF1 METAP2 GRWD1 NPM1 SF3A3 EFTUD2 AUH SAFB2 SFPQ IGF2BP3 AARS1 DDX3X HNRNPU AKAP8L KHDRBS1 RPS11 HNRNPC SRSF7 RPS5 TIA1 HNRNPUL1 FASTKD2 HLTF CSTF2T ILF3 SRSF1 CPSF6 RBM27 SUGP2 CDC40 RBM15 FUBP3 PRPF8 TNRC6A YBX3 GRSF1 LARP4 TARDBP LIN28B PPIG SLTM SRSF9 DHX30 GEMIN5 ZRANB2 DDX42 GNL3 HNRNPA1 RBM22 LARP7 DDX59 BCCIP DDX24 NOL12 PUS1 RBFOX2 SUB1 MTPAP TRA2A DDX55 NKRF GTF2F1 PTBP1 SLBP BUD13 PCBP2 UPF1 FXR2 KHSRP TAF15 U2AF2 DKC1 SBDS EIF4G2 HNRNPM QKI PPIL4 LSM11 HNRNPK SND1 DDX6 XPO5 XRCC6 FAM120A YWHAG SMNDC1 FASTKD4 AGGF1 DGCR8 FKBP4 NCBP2 NONO XRN2 PUM2 FMR1 EWSR1 IGF2BP1 DROSHA IGF2BP2 FXR1 SUPV3L1 CSTF2 UCHL5 SF3B4 ZNF622 RO60
Column: NIHMS1500950-supplement-Supplementary_Table_19.xlsx-pro_model_sig-Protein; NIHMS1500950-supplement-Supplementary_Table_20.xlsx-Sheet1-Protein

Paper: PMC6262761
